Paper: PMC6913936
Gene lists read by software from the paper's tables and supplementary files (Rummagene). Names were converted to human gene symbols, whatever the organism studied; row order is not kept.

Column: NIHMS1539624-supplement-Supplementary_Table_2.xlsx-possible_targets_methatctcf_and-Candidate_deregulated_genes_due_to_insulator_loss
Caption: large ‘super-enhancer’ from a gene, but that were lost in SDH-deficient GISTs (Fig. 1d,e; **Supplementary Table 2**)
Genes (386): ABCA7 ABHD17A ADAT3 ADM ADRA1B AGAP3 AMPD3 ANO1 ANP32E AOPEP AP3M2 AP5B1 APC2 APOL6 ARHGAP26 ARHGEF11 ARHGEF2 ARID3A ARMC9 ARRDC2 ASF1B ATP6V0A1 ATP6V0E1 ATRIP B3GNT7 BANF1 BCAN BNIP1 BTBD2 BTRC C10orf105 C11orf68 C19orf25 C1QL4 C2CD4C CAB39L CAMK1G CCDC124 CCDC51 CCDC85B CCND1 CCNJL CCT3 CD27 CD34 CD46 CD55 CD79B CD9 CDH23 CDK20 CEACAM1 CERS1 CFD CFL1 CHCHD6 CHIC2 CHST13 CHSY1 CHTOP CNN2 COL3A1 COPE COPS7B COX8A CRABP2 CREBRF CRLF1 CRTC1 CSNK1G2 CSRP1 CTIF CTSL CTSW CTTN CYP4V2 CYSTM1 DAB2IP DAPK1 DCAF5 DDX49 DESI2 DHRS2 DHRS4 DIS3L2 DNAAF2 DPCD DRAP1 DUSP1 EFEMP2 EFNA3 EGFLAM EHBP1L1 EIF1AD ELL EML2 EMP3 ENO1 ERCC1 ERGIC1 ERH ETV3 EXD2 FADD FAM117A FAM89B FASLG FAT1 FBXW4 FGF3 FGF4 FIBP FIP1L1 FKBP8 FLRT1 FOSB FOSL1 G0S2 GALNT16 GDF15 GINS4 GPATCH4 GPR4 GSN GUCA1B GULP1 HBEGF HDGF HIF1AN HOMER3 HOXD8 HOXD9 HSD11B1 HSD17B1 ICAM2 IKBKB IL12RB1 INTS1 IQGAP3 ISG20L2 ISYNA1 JUND KAT5 KAT6A KAT7 KAZALD1 KCNH2 KCNIP2 KIT KLC2 KLF16 KLHDC1 KLHDC2 KLHL26 KMT2D KXD1 LAMTOR2 LHX6 LIFR LMBR1L LMNA LNX1 LPIN1 LRR1 LRRC25 LRRC28 LRRK1 LSM4 LTBP3 LTBR LTO1 LTV1 LYSMD4 MACROD1 MADCAM1 MAP3K11 MAP4K2 MARK2 MAST3 MED16 MEF2A MEF2D MEN1 METTL25B MEX3A MGAT2 MICALL2 MIER2 MKNK2 MPV17L2 MRPL24 MRPS10 MRRF MSI2 MTX2 MUS81 MYO15B NAA40 NAGLU NCALD NDUFA8 NEMF NFIA NKX3-1 NOS3 NPM3 NPPC NR4A1 NRXN2 NTF3 NXPH3 OPA3 OTUB1 PACS1 PAG1 PAQR6 PCDH12 PCDHB10 PCDHB12 PCDHB13 PCDHB14 PCDHB15 PCDHB16 PCDHB2 PCDHB5 PCDHB6 PCDHB7 PCDHB8 PCDHGA2 PCDHGA4 PCDHGB2 PCDHGB7 PCDHGC3 PCSK4 PDE6D PDGFRA PEAR1 PFDN1 PFKFB4 PGPEP1 PHACTR2 PHF11 PHLDA3 PIGC PLAAT3 PLAAT4 PLAGL1 PLAT PLXNA1 PLXNA2 PLXNB1 PMF1 PODXL POLB POLE2 POLL PPFIA1 PPM1N PPP3CC PRCC PRKACA PSMD1 PSMD9 PTGS1 PTMA QPCTL R3HDM4 RAB14 RAB3A RASGRP2 RBFOX2 RBM18 RCBTB1 RELA RERG RHEBL1 RINL RNASEH2C RNF14 RNF145 RPL26L1 RPL36AL RPL39L RPS15 RPS29 RRM2B RTN2 RTP4 RUNX2 RUVBL2 S100A13 S100A16 S100A3 S100A4 S100A6 S100A8 S100A9 SAMD1 SART1 SBF2 SCAMP4 SCFD2 SCYL1 SEC31B SEMA4A SETDB2 SF1 SF3B2 SGK1 SGPP1 SH2D2A SHC2 SHISA5 SIPA1 SIPA1L3 SIRT2 SLC20A2 SLC25A36 SLC25A37 SLC25A44 SLC2A5 SLC35B1 SLC39A9 SLCO2B1 SMG5 SMIM19 SNAI2 SNRNP70 SNRPD2 SNX32 SORBS3 SPATS2 SPOP SSBP4 SSR2 ST6GAL1 STXBP6 SUCO SUPT3H SWAP70 SYNE2 SYNM TAF7 TAPBPL TCF7L1 TIMP3 TLN2 TMA7 TMEM176A TMEM176B TMEM59L TMEM65 TMEM79 TMEM9 TNFRSF1A TP53I11 TPD52 TRERF1 TREX1 TRIB2 TROAP TSPAN18 TTC23 TTLL11 TUBA1A TUBA1B TUBA1C TXNRD3 UBA52 UBE2B UBLCP1 UBQLN4 UBR5 UPF1 USP3 UVRAG VAMP1 VASP VDAC3 VWF XTBD1 ZC2HC1B ZNF704 ZNF706 ZNRD2 ZXDC
